Gene lists read by software from the paper's tables and supplementary files (Rummagene). Names were converted to human gene symbols, whatever the organism studied; row order is not kept.

Genes (9): AOPEP CAV1 HCN4 KCNN3 PITX2 PRRX1 SYNE2 SYNPO2L ZFHX3
Column: v1.xml-Table_1-Gene

Paper: PMC4346099
